Paper: PMC7382193
Gene lists read by software from the paper's tables and supplementary files (Rummagene). Names were converted to human gene symbols, whatever the organism studied; row order is not kept.

Column: FSN3-8-3298-s002.docx-0-Primers
Caption: Table S1  Click here for additional data file
Genes (6): SLC38A1, SLC2A1, SLC38A2, GAPDH, SLC38A4, SLC2A3
